Paper: PMC5459798
Source: Rummagene, which extracts columns of genes from supplementary tables. Genes are given as human symbols even where the study used another organism, and not in the table's order.

Column: 41531_2017_10_MOESM1_ESM.docx-1-Marker
Caption: stratified by CD8+ effector subsets and CD4+ effector, helper, and regulatory subsets (Supplementary Table **3**)  Supplementary Tables
Genes (14): CCR4, CCR6, CCR7, CD14, CD19, CD38, CD4, CD8A, CTLA4, CXCR3, FOXP3, IL2, IL7R, LRRK2
